Source: Rummagene, which extracts columns of genes from supplementary tables. Genes are given as human symbols even where the study used another organism, and not in the table's order.

Genes (996): AARS1, ABCA3, ABCA7, ABCB1, ABCF1, ABCF2, ABRAXAS2, ACAA2, ACACA, ACAD10, ACAD8, ACAD9, ACADM, ACADVL, ACAT2, ACBD5, ACO1, ACTL6A, ACTR8, ADCK5, ADIPOR2, ADNP2, ADSL, AFF4, AGO2, AGPAT4, AHSA1, AIFM1, AK6, AKAP7, AKR1A1, ALAD, ALAS1, ALCAM, ALDH9A1, ALKBH3, ALKBH4, ALKBH5, ANGEL1, ANKRD12, ANKRD36B, AP1AR, APBB1IP, API5, APOL6, AQP9, ARCN1, ARF5, ARHGAP30, ARHGAP5, ARID2, ARIH2, ARPC5, ARRDC4, ARSA, ASAP1, ASB6, ATAD3A, ATF1, ATG101, ATG4D, ATG7, ATG9A, ATL2, ATP1A1, ATP1A3, ATP6V0D1, ATP8B2, ATXN1L, ATXN2L, B3GALT6, B3GLCT, B3GNT8, BAG3, BANF1, BAZ1B, BCCIP, BDH1, BHLHE40, BLOC1S2, BLTP3A, BMPR2, BMS1, BNIP3, BPNT1, BRD8, BRF1, BTN2A1, BUD13, BYSL, BZW2, C12orf43, C17orf75, C1QTNF3, C1orf21, C2orf68, C5, CACNB1, CAD, CASP2, CBLB, CBX1, CBX4, CCDC107, CCDC174, CCDC50, CCDC66, CCDC71, CCDC86, CCDC92, CCDC97, CCNG1, CCNK, CCR6, CCT2, CCT3, CCT5, CCT7, CD180, CD248, CDAN1, CDC23, CDK12, CDK4, CDKAL1, CDR2, CDS2, CELF2, CENPQ, CEP250, CEP89, CERS5, CERT1, CETN3, CHCHD1, CHCHD4, CHD1L, CHD4, CHLSN, CHMP3, CIRBP, CISD1, CISH, CIZ1, CKS2, CLASP1, CLCF1, CLEC16A, CLIC2, CLK1, CLP1, CLSTN3, CMAS, CNNM4, COA4, COG2, COMMD8, COPRS, CORO1A, COX19, COX20, CPLANE2, CPOX, CPT1A, CREB3L2, CREBBP, CREBL2, CRKL, CRLF3, CRLS1, CSE1L, CSK, CSNK1A1, CSTF2, CTDSP2, CTPS1, CTR9, CUL2, CXCL16, CXorf65, CYB5A, DBNL, DCLRE1B, DCP1B, DCTN4, DCTPP1, DDB2, DDX19A, DDX23, DDX60L, DFFA, DFFB, DHCR24, DHDDS, DHRS4, DHX38, DIABLO, DICER1, DIMT1, DMTF1, DNAJA1, DNAJA2, DNAJA3, DNMBP, DOCK10, DPF2, DPP3, DPY30, DSTYK, DTD1, DTX2, DUSP11, DUSP12, DUSP18, DUSP2, DUSP5, DUT, DYNC1I2, DYNLT1, DYRK1B, EEPD1, EHD3, EIF1, EIF2AK3, EIF2B4, EIF2S1, EIF2S2, EIF3A, ELAVL1, ELOVL1, EMC8, EMD, ENDOD1, ENDOG, ENO1, ENOPH1, EOGT, EP400, EPSTI1, ERCC2, ERGIC1, ERGIC2, ERN1, ERO1B, ESYT1, ETF1, ETFDH, EXOC6, EXT1, EZR, FAABTP, FADS1, FADS3, FAHD1, FAM13A, FAM220A, FAM53B, FAM78A, FANCE, FASN, FBXO33, FBXO38, FBXO7, FBXW7, FBXW8, FCHO1, FCRL3, FCRL5, FHIP2A, FHOD1, FIP1L1, FIZ1, FKBP4, FLCN, FNDC3A, FOCAD, FRMD8, FTSJ3, FXR2, G2E3, GADD45GIP1, GALK2, GALNT10, GALNT11, GALNT3, GANC, GBP3, GBP5, GCSAM, GEMIN7, GFOD1, GGCT, GGPS1, GIMAP1, GIMAP2, GIMAP6, GIMAP8, GIN1, GLE1, GLUD1, GNL2, GOLGA1, GOLPH3L, GON7, GOT1, GOT2, GPATCH11, GPATCH4, GPCPD1, GPKOW, GPN3, GPR108, GPR132, GPR155, GPR35, GPR55, GRAMD2B, GRK6, GSK3A, GSKIP, GSR, GTF2E1, GTF2I, GTPBP8, GYS1, H1-0, H1-10, H1-2, H2AJ, H3-3B, HARS1, HDAC5, HDAC8, HEATR3, HECTD3, HEG1, HEMK1, HEMK2, HERC5, HGH1, HIF1A, HIPK2, HLA-E, HLA-F, HMGB2, HMGCR, HMGCS1, HMGN2, HNRNPA2B1, HNRNPAB, HNRNPF, HNRNPL, HNRNPU, HPS3, HSBP1L1, HSD17B7, HSPA4, HSPA8, HSPH1, HTATIP2, HTRA2, HVCN1, IFFO2, IFI44, IFI44L, IFIT5, IFITM3, IFNAR1, IFNGR1, IGF2R, IGSF8, IL15, IL18R1, IL18RAP, IL1RAP, IL27RA, IMPDH2, ING2, ING4, INIP, INPP5B, INTS13, INTS5, IPO7, IRF1, ISOC2, ITGA5, ITPKC, ITPRIP, JAGN1, JARID2, KATNAL1, KCNH3, KCTD3, KDM1A, KDM7A, KHNYN, KLF10, KLF11, KLHDC10, KLRB1, KNOP1, KPNA2, KRCC1, KRI1, L3MBTL1, LAIR1, LANCL1, LDLR, LDLRAP1, LEO1, LEPROT, LIX1L, LMTK2, LNX2, LPCAT4, LRRK1, LTA, LUC7L, LYPLAL1, LYRM2, MAGED2, MAN1A1, MAN2B2, MAP3K8, MAP4K3, MAP4K5, MAP7D1, MAPK1IP1L, MAT2B, MAVS, MAX, MC1R, MCCC2, MCM3, MCM5, MCMBP, MED11, MED19, MEF2D, MEFV, METAP1D, METRNL, METTL13, METTL9, MFAP1, MID1IP1, MIDN, MIMS1, MINPP1, MIOS, MIS18A, MKKS, MKNK1, MOB3A, MOB3C, MPHOSPH6, MPLKIP, MPV17L2, MRI1, MRM1, MRM3, MRPL12, MRPL18, MRPL19, MRPL24, MRPL37, MRPL42, MRPL46, MRPL52, MRPL55, MRPS17, MRPS18B, MRPS31, MRPS34, MRPS35, MRPS5, MT2A, MTCH2, MTFR1, MTFR1L, MTHFD1, MTHFS, MTMR6, MTRFR, MTRR, MYB, MYO1E, MZT1, NAB1, NACA, NCBP2AS2, NCF1, NCK1, NCKAP5L, NCOA5, NCOR1, NCR3LG1, NDC1, NDRG2, NDUFA8, NDUFAF4, NDUFAF5, NDUFB3, NDUFS2, NDUFV3, NECAB3, NECAP1, NECAP2, NEK3, NEO1, NFAT5, NFE2L3, NFKB1, NFKB2, NFKBIE, NHLRC3, NIBAN2, NIPA2, NLE1, NOA1, NOC3L, NOP14, NOP2, NREP, NRF1, NRIP1, NSDHL, NSFL1C, NUBP1, NUDT9, NUP42, NUP43, NUP62, NVL, NXT2, ODC1, OGA, OGG1, OLFM2, OPA3, ORAI1, ORC2, ORMDL2, OVGP1, PABIR1, PABPC1, PABPC1L, PAF1, PAICS, PAK1, PANK4, PARP1, PARP11, PATL2, PCBP1, PCED1B, PDCD11, PDCD2, PDCD6IP, PDCD7, PDE1B, PDE6D, PDHA1, PDK3, PDK4, PDZD8, PEAK1, PEF1, PELI2, PEX6, PFDN5, PFDN6, PFKFB2, PGAP6, PGBD2, PGM2, PHACTR4, PHB1, PHETA1, PHF21A, PHF5A, PHRF1, PIAS3, PIAS4, PIGN, PIGU, PIK3R4, PIM1, PIM3, PIN4, PINX1, PLIN2, PLPBP, PLRG1, PLXDC1, PMAIP1, PMF1, PMM2, POLD3, POLH, POLR2H, POLR3K, POP5, POU2F2, PPFIA1, PPFIBP2, PPIL1, PPM1D, PPM1G, PPM1M, PPME1, PPP1R10, PPP1R11, PPP1R16B, PPP1R35, PPP1R8, PPP3CB, PPRC1, PQBP1, PRDX1, PRKCE, PRKCZ, PRKDC, PRMT5, PRMT6, PRPF19, PRPS1, PRR11, PSMA7, PSMD11, PSMF1, PSMG1, PTDSS1, PTGDR2, PTGES2, PTP4A1, PTRH2, PTS, PURA, PUS1, PUS3, PYGO2, RAB11B, RAB11FIP4, RAB20, RABIF, RAC2, RACGAP1, RALA, RANBP3, RANGAP1, RAPGEF2, RASA1, RBBP4, RBBP5, RBM3, RBM43, RBM6, RBX1, RCC2, RECQL, REXO2, RFC5, RFT1, RGCC, RGS10, RGS14, RGS19, RIMOC1, RINL, RIOK1, RIPOR1, RLIM, RNASEH2B, RNASEL, RNF10, RNF103, RNF115, RNF139, RNF141, RNF149, RNF168, RNF20, RNF44, RO60, RPA3, RPAP3, RPF2, RPL7L1, RPP38, RPP40, RPS26, RPS27L, RPTOR, RPUSD2, RPUSD3, RRAGC, RRP1B, RRS1, RSU1, RUNDC1, RUSC1, S100A4, S1PR4, SAC3D1, SAFB, SAP30L, SCAF1, SCAMP2, SCD, SCOC, SEC11C, SECISBP2, SEH1L, SELENOI, SERBP1, SERINC3, SERPINB9, SERTAD3, SETD4, SF3B3, SF3B4, SFMBT1, SFXN4, SGMS1, SH3KBP1, SH3PXD2A, SHOC2, SHPK, SHQ1, SIAH1, SLA2, SLC12A9, SLC16A1, SLC16A13, SLC16A6, SLC1A5, SLC25A19, SLC25A28, SLC30A1, SLC35C1, SLC43A2, SLC46A3, SLC48A1, SLC50A1, SLC52A2, SLC60A2, SLC8B1, SLC9B2, SMARCD2, SMC1A, SMCR8, SMG5, SMG9, SMURF1, SNAPC3, SNAPC5, SNRK, SNTB1, SNX22, SOCS3, SORL1, SPIN1, SPINDOC, SPN, SPOUT1, SPRYD3, SQLE, SREBF1, SREBF2, SRGAP2B, SRGN, SRP68, SRRM1, SRSF1, SSH2, ST14, STAM, STAT1, STAT6, STIP1, STK17A, STK36, STRIP1, STX17, SUMO2, SURF6, SYAP1, SYS1, SYTL2, SYTL3, TAB1, TAF5, TAF9, TAGAP, TANC2, TARS1, TBC1D10B, TBC1D24, TBCA, TBCC, TBL1X, TC2N, TCF4, TCHP, TECPR1, TEF, TEKTIP1, TENT5C, TERF2IP, TESPA1, TEX261, TFE3, TGFBRAP1, THBS1, THOC6, TIMM10B, TIMP1, TJAP1, TLE1, TMA16, TMBIM1, TMCC1, TMED10, TMED3, TMEM101, TMEM102, TMEM107, TMEM135, TMEM167A, TMEM170B, TMEM192, TMEM223, TMEM248, TMEM263, TMEM50A, TMEM60, TMEM8B, TMEM9, TMEM9B, TMOD3, TMX4, TNF, TNFAIP1, TNFSF13B, TNIP1, TNNI2, TOB2, TOMM34, TOMM5, TOP1MT, TPM4, TPPP3, TPRA1, TPST2, TRAF1, TRAPPC12, TRAT1, TRERF1, TRIB2, TRIM22, TRIM27, TRIM28, TRIM33, TRIM38, TRIM44, TRIM56, TRIM68, TRIO, TRIT1, TRMT1, TRMT1L, TRMT61B, TRPV2, TSN, TSPAN5, TSPYL4, TSR1, TTC1, TTC32, TTC9, TTC9C, TTLL12, TUBB, TUBG1, TUBGCP5, TUSC2, TXLNG, TXNDC9, TXNL1, TXNRD1, TYW2, TZMP1, U2AF1L4, UBASH3A, UBE2L3, UBE2M, UBQLN2, UBR1, UBR2, UCP2, UGP2, UMPS, UNG, UQCC1, URB2, USP13, USP27X, USP35, USP4, USPL1, UTP14A, UTP18, UTP4, UTP6, VAMP5, VDR, VPS26A, VPS72, VRK2, WASL, WBP1, WBP4, WDR1, WDR11, WDR19, WDR4, WDR45B, WDR46, WDR5, WDR54, WDR77, WDR81, XPO1, XRCC1, YARS2, YEATS2, YEATS4, YIPF1, YIPF4, YIPF5, YOD1, YPEL1, YRDC, YWHAG, YY1AP1, ZBP1, ZBTB10, ZBTB21, ZBTB37, ZBTB7A, ZBTB7B, ZC3H12A, ZC3H8, ZCCHC10, ZCCHC2, ZCCHC3, ZDHHC16, ZFAND2A, ZFP64, ZFPL1, ZFYVE21, ZMPSTE24, ZNF138, ZNF234, ZNF254, ZNF256, ZNF319, ZNF362, ZNF367, ZNF384, ZNF397, ZNF420, ZNF432, ZNF441, ZNF473, ZNF480, ZNF526, ZNF557, ZNF586, ZNF594, ZNF616, ZNF669, ZNF681, ZNF701, ZNF708, ZNF721, ZNF764, ZNF784, ZNF816, ZNF836, ZNF839, ZSWIM3, ZXDB, ZXDC
Column: NIHMS1670119-supplement-1670119_SourceExtDataFig1.xlsx-ED_Fig1b-DE-genes_base_fast-Unnamed_1; NIHMS1670119-supplement-1670119_SourceDataFig1.xlsx-Fig1b-DE-genes_baseline_fast-Unnamed_1
Caption: for FDR for each pathway represented by negative log 10 scale (x axis). Statistical **Source Data of Extended Data Fig. 1**

Genes (1635): AAK1, AARS1, ABCA1, ABCB7, ABCC1, ABCC3, ABCC4, ABCD1, ABCF2, ABCG1, ABHD13, ABHD16A, ABHD5, ABRAXAS1, ABT1, ACAA2, ACBD5, ACP5, ACVR2A, ADA, ADAP1, ADAP2, ADAT2, ADCY3, ADGRE3, ADGRE5, ADIPOR1, ADK, ADO, ADRB2, ADSL, ADTRP, AEBP1, AEN, AGAP6, AGAP9, AGER, AGMAT, AGPAT1, AGPAT4, AGTPBP1, AK3, AKAP17A, AKAP7, AKAP8L, AKIRIN1, AKIRIN2, ALDH3A2, ALKBH4, ALYREF, AMIGO1, ANGEL1, ANGEL2, ANKAR, ANKRD36, ANKRD36C, ANKRD50, ANKRD55, ANKS3, ANKZF1, ANPEP, AP2B1, AP3B1, APBA2, APBB1, APIP, APOBEC3A, APOBEC3C, APOBEC3D, APOL1, ARF6, ARGLU1, ARHGAP12, ARHGAP17, ARHGAP18, ARHGAP21, ARHGAP31, ARHGAP35, ARHGAP9, ARHGEF1, ARHGEF19, ARL15, ARL16, ARL5B, ARL8A, ARLN, ARMH1, ARMH3, ARPC5L, ARRB1, ARRDC5, ARSA, ASB7, ASCC1, ASCC3, ASXL1, ATAD3B, ATAD5, ATG16L1, ATG2B, ATG5, ATG9A, ATM, ATP10A, ATP11A, ATP13A1, ATP1A1, ATP1A3, ATP1B3, ATP2A2, ATP5F1B, ATP5IF1, ATP6V0A2, ATP6V0D1, ATP8B2, ATPAF1, ATXN1L, B2M, B3GLCT, B3GNT2, B3GNT8, B4GALT4, BACH2, BAG3, BANP, BBC3, BBLN, BCAP31, BCAS3, BCL10, BCL11A, BCL2, BCL2A1, BCL2L1, BCL3, BCL6, BCL9L, BCOR, BCORL1, BDH1, BHLHE40, BLNK, BLTP3A, BNIP1, BNIP3, BRD3, BRPF3, BST2, BTAF1, BTBD9, BTG1, BTG2, BTN2A2, C16orf54, C1D, C1GALT1, C1orf162, C1orf35, C2orf68, C5AR1, C5AR2, C5orf63, C6orf89, CA2, CA5B, CACNA1I, CAD, CALCOCO1, CALM2, CAMK1D, CAMK2G, CAMK4, CAMLG, CAPS, CARS1, CASP7, CASS4, CAT, CBX4, CCAR1, CCDC120, CCDC50, CCDC57, CCDC86, CCM2, CCND3, CCNDBP1, CCNG2, CCR1, CCR7, CD19, CD2, CD200, CD226, CD244, CD248, CD27, CD274, CD2AP, CD302, CD38, CD40, CD44, CD72, CD79B, CD82, CD83, CD8B, CD99L2, CDADC1, CDAN1, CDC123, CDC14A, CDC25B, CDC37L1, CDC40, CDC42SE1, CDC73, CDK5R1, CDK5RAP1, CDK5RAP2, CDKN1A, CDKN1B, CDKN1C, CDKN2D, CDR2, CDYL2, CEACAM4, CEBPB, CEBPD, CELF2, CEMIP2, CENATAC, CEP104, CEP44, CEP57, CEP68, CES1, CFDP1, CFLAR, CGRRF1, CHD4, CHD6, CHD9, CHST15, CHST2, CIAO1, CIAO2B, CIAPIN1, CIB1, CISD1, CISH, CKLF, CKS1B, CLCF1, CLEC10A, CLEC12B, CLEC17A, CLEC2B, CLEC4C, CLEC4D, CLEC4E, CLIC1, CLIC2, CLIP1, CLIP4, CLK1, CLOCK, CLP1, CLPP, CLPTM1, CLSTN3, CMIP, CMPK2, CMTM7, CNNM4, CNOT4, CNOT7, CNTRL, COG7, COPS4, COPS9, COQ4, COQ6, COQ8A, COQ9, COX18, CPEB3, CPM, CPNE5, CPSF6, CPT1A, CR2, CRAT, CREB3L2, CREBZF, CRIM1, CRISPLD2, CRLS1, CRTC2, CS, CSDE1, CSGALNACT2, CSK, CSRNP1, CSRNP2, CSTF2, CTBP2, CTC1, CTDP1, CTLA4, CTNNB1, CTSC, CTSF, CTSL, CTU2, CUL9, CXCR1, CXCR2, CXCR5, CXXC1, CXorf38, CYBRD1, CYP2R1, CYRIB, CYSLTR1, CYSTM1, CYTH1, D2HGDH, DARS1, DCAF8, DCHS1, DCLRE1C, DCP1A, DCTN3, DCXR, DDI2, DDIT3, DDIT4, DDRGK1, DDX17, DDX19A, DDX23, DDX42, DDX59, DDX60, DEF6, DENND5A, DENND6A, DEPDC5, DGKA, DGLUCY, DHRS1, DHX33, DHX34, DIABLO, DIDO1, DIP2A, DKC1, DLG1, DMPK, DMTN, DMWD, DNAH1, DNAJB1, DNAJB9, DNAJC1, DNAJC9, DNASE1, DNHD1, DOP1B, DPEP2, DPP4, DPY19L1, DPY19L4, DRAP1, DSN1, DTX1, DUS1L, DUSP5, DUSP6, DUSP7, DYNC2I1, DYNC2I2, DYNLT2B, DYRK2, DYSF, E2F2, EAF1, EAF2, EARS2, ECE1, ECH1, ECHS1, ECI2, EDEM2, EEF1A1, EEF2K, EEPD1, EGLN1, EHD3, EHD4, EHMT1, EHMT2, EID2B, EIF1AD, EIF1B, EIF2A, EIF2AK3, EIF2B4, EIF2B5, EIF2D, EIF2S3, EIF3D, EIF4G3, ELAC2, ELF4, ELMO1, ELP4, EMD, EMG1, EMP3, ENC1, ENDOD1, ENO1, ENOSF1, ENTPD1, ENTPD4, ENTPD6, EOLA1, EP400, EPB41, EPHX2, EPM2A, EPSTI1, ERCC5, ERF, ERLIN1, ERP27, ESAM, ESCO1, ESYT2, ETF1, ETFB, ETFDH, ETS1, ETS2, EXOC3, EXOC8, EXOSC10, EXT1, EZH1, F5, FAAH2, FADS3, FAF1, FAHD2A, FAM107B, FAM13A, FAM153A, FAM168A, FAM20C, FAM219A, FAM241A, FAM53C, FAM78A, FAM8A1, FANCE, FARP2, FARSB, FASN, FASTKD4, FBXL17, FBXO32, FBXO6, FBXO7, FBXW8, FCGBP, FCGR2C, FCHO2, FDFT1, FDXACB1, FERRY3, FGD3, FHIP1B, FHIT, FIRRM, FKBP5, FLCN, FLI1, FLNB, FLT3, FLVCR1, FNBP4, FOXK2, FOXN2, FPR1, FRS3, FTSJ3, FUBP3, FUNDC1, FUT8, FYN, GAB1, GAL3ST4, GALC, GALNT10, GALNT12, GALNT3, GATA3, GATAD2B, GATC, GBP2, GBP4, GBP5, GCA, GCN1, GCNA, GCNT4, GDF11, GGA3, GGCX, GGNBP2, GGT1, GIGYF1, GIMAP1, GIMAP8, GIN1, GLG1, GLRX, GLRX3, GLUL, GMPR, GNA13, GNAZ, GNB5, GNL3, GNPDA1, GNRH1, GOT2, GPA33, GPATCH2L, GPATCH4, GPC2, GPN2, GPR15, GPR174, GPR18, GPR183, GRAMD2B, GRAP2, GRK5, GSAP, GSS, GSTK1, GSTM2, GTF2B, GTF3C6, GTPBP2, GTPBP6, GZMA, H1-0, H1-2, H2AC6, H2BC12, H2BC21, H3-3A, H3-5, HABP4, HACD4, HAPLN3, HARS1, HAUS6, HAVCR2, HBP1, HDDC2, HDLBP, HEATR3, HEATR5B, HEBP2, HEG1, HEMK1, HERC2, HEXIM1, HIPK1, HIPK2, HLA-B, HLA-DMA, HLA-DPB1, HLA-DQA2, HLA-DRA, HLA-DRB1, HLA-E, HMBOX1, HMGB2, HMGN2, HMGN4, HMOX1, HNRNPA1L2, HNRNPC, HNRNPDL, HNRNPK, HP1BP3, HPCAL4, HS2ST1, HS3ST3B1, HSBP1, HSF2, HSPBAP1, HVCN1, IARS1, ICAM1, ID3, IDI1, IER5, IFI35, IFI44, IFI44L, IFIT1, IFIT2, IFIT3, IFIT5, IFITM2, IFITM3, IFNGR1, IFNGR2, IFRD2, IGBP1, IGF1R, IKBKB, IL11RA, IL12RB1, IL13RA1, IL16, IL21R, IL23A, IL27RA, IL2RA, IL3RA, IL6ST, IL7R, INAFM2, ING4, INKA2, INO80E, INPP5A, INPP5E, INSIG1, IRAG2, IRAK3, IRF1, IRF8, IRS2, ISG15, ISG20, ISOC2, ITGA5, ITGAX, ITGB1, ITK, ITM2B, ITPKC, ITPRIP, JAKMIP1, JARID2, JMJD7-PLA2G4B, JMY, JUN, JUNB, JUND, KAT8, KATNAL1, KBTBD4, KDELR1, KDM1A, KHDC4, KIAA0319L, KIF1C, KIF3B, KIFAP3, KIFC2, KLC1, KLF12, KLF2, KLF4, KLF9, KLHDC3, KLHL2, KLHL27, KLHL3, KLRB1, KMT5A, KNTC1, KPNA4, KPTN, KRI1, KXD1, L3MBTL3, LAG3, LARP1, LDLRAP1, LEF1, LEPROT, LETM1, LETMD1, LFNG, LIAS, LILRA4, LILRA5, LILRB4, LIMD1, LIX1L, LMBRD1, LMF1, LMNA, LMO2, LMO7, LNPK, LNX2, LONRF1, LPAR5, LRCH1, LRRC47, LRRC8A, LRRK1, LSM12, LSM14B, LSR, LSS, LUC7L, LUC7L2, LUC7L3, LYN, LYRM7, MACIR, MAD2L1BP, MAFB, MAGED2, MAGT1, MAL, MAN2A1, MAN2C1, MAP3K1, MAP3K10, MAP3K5, MAP3K8, MAP4K3, MAPK1IP1L, MAPK6, MAPRE1, MARCKS, MARCKSL1, MARS2, MAST2, MBNL1, MBNL3, MBTPS1, MCCC2, MCEMP1, MCM3, MCM7, MCM9, MCU, MDH2, MDM2, MDN1, MECP2, MECR, MED26, MED28, MED29, MED6, MEF2D, MEGF6, MEGF9, MEPCE, METAP1D, METRNL, METTL13, METTL17, MFGE8, MFNG, MID2, MIDN, MIEN1, MIER3, MINK1, MIOS, MLF2, MLLT11, MLXIP, MMD, MOB3A, MORC2, MORN3, MOSPD3, MPI, MPO, MRFAP1, MRI1, MRM1, MRPL11, MRPL19, MRPL32, MRPL44, MRPL48, MRPL54, MRPS34, MRTO4, MS4A14, MSL3, MT2A, MTM1, MTMR2, MTMR3, MTMR6, MTSS1, MXD1, MYADM, MYB, MYBBP1A, MYH3, MYL9, MYO1C, MYO5A, MYOF, NAA25, NAB1, NAGLU, NAMPT, NAP1L4, NARS1, NAT9, NCDN, NCEH1, NCF4, NCOA1, NCOA2, NCOA3, NCOA6, NCOR2, NDFIP1, NDRG1, NDRG2, NDST2, NDUFB4, NDUFS8, NDUFV3, NECAP1, NECAP2, NEDD9, NEK1, NEK6, NELL2, NEMP1, NEO1, NFATC2IP, NFE2L3, NFIL3, NFKB1, NFKBID, NFKBIZ, NHERF1, NIBAN3, NID1, NINJ2, NIT1, NIT2, NKTR, NLRC4, NLRP3, NOA1, NOB1, NOL12, NOL6, NOM1, NONO, NOP10, NOP14, NOP2, NOP56, NOSIP, NOTCH1, NPTXR, NR1D2, NR2C1, NRIP1, NRROS, NSD3, NSFL1C, NSMCE3, NSUN4, NT5C3A, NUAK2, NUCLEOLIN, NUDCD2, NUDT16, NUDT17, NUDT19, NUP107, NUP155, NUP160, NUP37, NUP43, NXPE3, NXT1, OARD1, OAS3, OBSCN, OCRL, ODC1, ODF2, OGA, OGDH, OGT, OPA3, OPN3, ORMDL1, OSER1, OSGIN2, OSM, OSTF1, OTUD1, OVGP1, OXNAD1, P2RX1, P2RY10, P2RY14, P3H1, P4HA1, PABPC1L, PADI2, PAFAH1B2, PAG1, PAICS, PAK2, PALB2, PARD6A, PARP11, PARVB, PATJ, PATL1, PAX5, PAXBP1, PBX4, PCBP1, PCED1A, PCED1B, PCF11, PCID2, PCMTD2, PCNX2, PCYOX1L, PDCD1, PDCD11, PDCD5, PDE1B, PDE3B, PDE4B, PDE6D, PDIA5, PDLIM1, PDLIM7, PDS5A, PEA15, PEBP1, PELP1, PER1, PER2, PEX1, PFDN1, PFKFB2, PGAP6, PGGHG, PGK1, PHACTR4, PHC2, PHKB, PIAS3, PICK1, PIGF, PIGG, PIGL, PIGX, PIK3C2B, PIK3CD, PIK3CG, PIK3IP1, PIK3R5, PIKFYVE, PIM3, PIP4P1, PJA2, PKIG, PLAAT4, PLAGL2, PLCG1, PLCG2, PLEC, PLEK, PLEKHB1, PLEKHG1, PLEKHO2, PLIN2, PLK3, PLXDC1, PMAIP1, PNISR, PNMA1, PNMA3, PNOC, PNPLA6, PNRC1, POFUT1, POFUT2, POLA2, POLE4, POLG2, POLR1F, POLR2K, POLR3E, POLR3GL, POMGNT1, POMT1, POU2F2, POU6F1, PPA1, PPFIA1, PPIF, PPM1A, PPP1R15A, PPP1R15B, PPP1R16B, PPP1R2, PPP1R3B, PPP1R3E, PPP1R3F, PPP2R3B, PPP3CA, PPP3R1, PPRC1, PRAG1, PRDM1, PRDM11, PRDM2, PRDM8, PRKAG2, PRKCA, PRKCE, PRKCI, PRKDC, PRMT2, PRMT2IP, PRMT5, PRPF39, PRPSAP2, PRR14, PRRC1, PSENEN, PSMB2, PSMB8, PSMB9, PSMC5, PSMD11, PSMD14, PSMD4, PSME2, PSME3, PSME3IP1, PSME4, PTAFR, PTEN, PTGDR2, PTGER4, PTGES2, PTGR3, PTP4A1, PTPN1, PTPN22, PTPN6, PTPN9, PTPRJ, PTS, PTTG1, PURB, PXYLP1, PYGM, PYHIN1, QPCTL, QTGAL, QTMAN, RAB11FIP1, RAB11FIP3, RAB11FIP4, RAB1B, RAB27B, RAB2A, RABEP2, RALGAPA2, RALGPS2, RANBP3, RANGAP1, RAP1GAP2, RAP2B, RASA2, RASA3, RASGEF1B, RASGRF2, RBBP4, RBBP8, RBCK1, RBIS, RBL2, RBM17, RBM19, RBM22, RBM28, RBMX, RBMXL1, RC3H2, RCAN3, REL, RELL1, RELT, RESF1, REST, RETSAT, REV1, REXO2, RFFL, RFT1, RGL2, RGS2, RHBDD3, RHOB, RHOBTB2, RHOT1, RHOT2, RHOU, RIC1, RIDA, RIMS3, RINT1, RIOK3, RIPK2, RLIM, RMC1, RNASEH2B, RNF122, RNF139, RNF141, RNF144B, RNF157, RNF168, RNF19A, RNF19B, RNF216, RNFT1, RNMT, RPP30, RPP40, RPTOR, RPUSD3, RPUSD4, RRAS, RRM2B, RRP12, RRP8, RSAD1, RSRC2, RUBCNL, RUFY3, RWDD4, S100A11, S1PR1, SAFB, SAFB2, SAP30, SASH3, SAT1, SATB1, SAV1, SAYSD1, SCAF1, SCLY, SCML1, SCML4, SCNN1D, SCRN1, SCRN2, SDE2, SEC22C, SECISBP2L, SEMA4A, SEMA4D, SEPSECS, SERINC5, SERPINB9, SERPINF1, SERPING1, SERPINI1, SERTAD1, SESN1, SETD1B, SETD4, SETDB1, SETDB2, SF3B6, SFI1, SFMBT1, SFMBT2, SFT2D3, SFXN2, SGK1, SGMS1, SGMS2, SGPP1, SGSH, SGSM3, SH2B3, SH2D3A, SH2D3C, SH3PXD2A, SH3TC1, SH3YL1, SHISAL2A, SIAH1, SIAH2, SIGLEC10, SIPA1L3, SIRPB2, SIRT5, SLA, SLA2, SLAMF6, SLAMF8, SLC11A2, SLC12A6, SLC16A3, SLC16A6, SLC18B1, SLC22A5, SLC25A14, SLC25A17, SLC25A20, SLC25A25, SLC25A26, SLC25A39, SLC25A45, SLC25A6, SLC29A1, SLC29A2, SLC2A3, SLC2A6, SLC35E2B, SLC35E3, SLC36A4, SLC37A1, SLC38A1, SLC39A11, SLC39A3, SLC39A9, SLC43A1, SLC45A4, SLC46A3, SLC49A4, SLC61A1, SLC7A5, SLC7A6, SLC8B1, SLC9A9, SLFN12L, SLU7, SLX4, SMAP2, SMC5, SMC6, SMOX, SMURF1, SNED1, SNN, SNRPA, SNRPB2, SNTB2, SNX14, SNX19, SNX22, SNX27, SNX9, SOCS3, SOD2, SOX4, SP140, SP2, SPIDR, SPIN1, SPPL2B, SPPL3, SRC, SREBF1, SREBF2, SRF, SRGN, SRI, SRM, SRPK1, SRRM1, SRSF1, SRSF3, SRXN1, SS18L1, SSBP2, SSBP3, SSH1, ST14, ST3GAL5, STAG1, STAU2, STEAP4, STEEP1, STK16, STK38, STK39, STK40, STOM, STRBP, STRIP1, STX11, STX17, STX2, STX3, SUCLG1, SUGP2, SUMO1, SUN1, SUPT6H, SUPT7L, SUPV3L1, SURF6, SVBP, SWAP70, SWI5, SYNGAP1, SYNGR2, SZT2, TAF11, TAF13, TAF15, TAF3, TAF4, TAF4B, TAF5, TAF5L, TAOK2, TAOK3, TARBP1, TARS3, TASOR, TBC1D10A, TBC1D14, TBC1D17, TBC1D24, TBC1D2B, TBC1D8, TBC1D9, TBCB, TBCC, TBL1X, TCEA3, TCEANC, TCFL5, TCHP, TEC, TECPR1, TEF, TEFM, TENM1, TENT4A, TENT5C, TEP1, TERF2IP, TESPA1, TEX2, TFAP4, TFB2M, TFEB, TGFB1, TGFBR3, THBS3, THEM4, THOP1, TIAL1, TIGD5, TIMELESS, TIMM10B, TIMM21, TIMMDC1, TIMP1, TIPARP, TJAP1, TJP2, TLE1, TLN1, TLR10, TLR2, TLR5, TLR7, TM7SF2, TM9SF1, TMEM106A, TMEM123, TMEM129, TMEM135, TMEM154, TMEM165, TMEM170B, TMEM181, TMEM33, TMEM42, TMEM63A, TMEM64, TMEM9, TMEM9B, TNF, TNFRSF10C, TNFRSF10D, TNFSF8, TNK1, TNNI2, TNPO2, TOE1, TOM1L2, TOP3B, TOX, TPD52L2, TPM2, TPM3, TPP2, TPPP3, TRAF1, TRAF6, TRAK2, TRAP1, TRAPPC12, TRAPPC9, TRDMT1, TREM1, TRIB1, TRIB2, TRIM28, TRIM35, TRIM38, TRIM66, TRIM8, TRMT1, TRMT44, TRMU, TRUB2, TSC22D1, TSC22D3, TSLIG3C, TSPAN18, TSPAN32, TSPAN33, TSPYL1, TTC12, TTC17, TUBA1A, TUBA1C, TUBA8, TUBB4B, TUBG2, TUBGCP2, TWF1, TXK, TXLNG, TXNIP, TXNRD2, U2AF1L4, UBAP1L, UBAP2L, UBB, UBE2D1, UBE2H, UBE2J1, UBE2L6, UBE2Q1, UBL5, UBN2, UBP1, UBR4, UBTF, UFL1, UGCG, UGP2, UIMC1, UNC119, UNC119B, UNC13D, UNG, UPF3B, UPP1, UQCC1, URB2, USP13, USP15, USP35, USP48, USP53, UTP14A, UTP23, UTP25, UTP4, UVRAG, UVSSA, VAMP5, VAV1, VCL, VGLL4, VIPR1, VMAC, VNN1, VPREB3, VPS13B, VPS37A, VPS37B, VPS39, VPS4A, VSIG1, WARS1, WASHC3, WASL, WDR19, WDR43, WDR46, WDR5, WDR59, WDR70, WDR73, WDR75, WDR77, WDR81, WDSUB1, WHR1, WIPF1, WRAP73, WSB2, XPC, XPOT, XYLT1, YARS2, YEATS2, YIPF4, YRDC, YTHDF1, ZBED3, ZBED4, ZBED6, ZBTB16, ZBTB18, ZBTB2, ZBTB21, ZBTB4, ZBTB40, ZBTB6, ZC3H12A, ZC3H8, ZC3HAV1, ZCCHC14, ZCCHC3, ZDHHC16, ZDHHC4, ZEB2, ZFC3H1, ZFP14, ZFP36, ZFP36L1, ZFP36L2, ZFP69, ZFP91, ZFPM1, ZGRF1, ZMAT2, ZMIZ1, ZMYND19, ZNF121, ZNF140, ZNF141, ZNF142, ZNF202, ZNF211, ZNF224, ZNF254, ZNF274, ZNF296, ZNF322, ZNF337, ZNF341, ZNF354A, ZNF354B, ZNF367, ZNF384, ZNF432, ZNF438, ZNF449, ZNF451, ZNF484, ZNF496, ZNF512B, ZNF513, ZNF550, ZNF557, ZNF580, ZNF600, ZNF606, ZNF609, ZNF621, ZNF623, ZNF641, ZNF669, ZNF699, ZNF703, ZNF706, ZNF708, ZNF74, ZNF789, ZNF83, ZNF836, ZNF862, ZNF891, ZNF92, ZNRF2, ZRANB2, ZRSR2, ZSCAN9
Column: NIHMS1670119-supplement-1670119_SourceExtDataFig1.xlsx-ED_Fig1b-DE-genes_base_refed-Unnamed_1; NIHMS1670119-supplement-1670119_SourceDataFig1.xlsx-Fig1b-DE-genes_baseline_refed-Unnamed_1
Caption: for FDR for each pathway represented by negative log 10 scale (x axis). Statistical **Source Data of Extended Data Fig. 1**

Paper: PMC7990708 (part 1 of 2)
